Paper: PMC9094109
Gene lists read by software from the paper's tables and supplementary files (Rummagene). Names were converted to human gene symbols, whatever the organism studied; row order is not kept.

Column: nihpp-2022.04.13.22273841v2.nxml--Gene_Symbol
Caption: MR identified putative causal associations for 60 genes with SBP (i.e., p < 0.05/1558) (**Table 5**)  Top results in Mendelian randomization analysesExposurePSRC1LTAMIR6891LIPAPHETA1ACSL6DPP9HLA-DRB1IFNAR2OAS1SLC22A31TYK2AC006460.2MAP4SLC5A11ACADVL
Genes (20): ACCS, B4GALNT3, BTNL3, CCDC163, CYP26B1, DDX11, ENC1, ERAP2, FADS2, GATD3, HLA-DRB5, LDHC, LIAT1, PPIE, PWP2, RPS26, SIRAL2, SLC12A7, SPATA20, XRRA1
